Paper: PMC5949348
Source: Rummagene, which extracts columns of genes from supplementary tables. Genes are given as human symbols even where the study used another organism, and not in the table's order.

Column: fphar-09-00313.nxml--Unnamed_0
Caption: Table **2**  Role of P450s in the metabolism of sepin-1ControlCYP1A2CYP2A6CYP2B6CYP2C8CYP2C9CYP2C19CYP2D6CYP2E1CYP3A4
Genes (9): CYP2E1, CYP3A4, CYP2B6, CYP2C19, CYP2C8, CYP2C9, CYP1A2, CYP2D6, CYP2A6
